Gene lists read by software from the paper's tables and supplementary files (Rummagene). Names were converted to human gene symbols, whatever the organism studied; row order is not kept.

Genes (9): CALCA, CCL2, CXCL10, IL10, IL13, IL2, IL4, IL5, IL6
Column: limm38-76.nxml--Unnamed_0
Caption: of cytokines at 2 hours; these levels were maintained or increased by 6 hours (**Table 1**)  N297A treatment induces reduced but detectable levels of cytokines and chemokines compared with WTIL-1αIL-2IL-4IL-5IL-6IL-10IL-12IL-13IFNγTNFαG-CSFGM-CSFIP-10KCMCP-1MIP-1α

Paper: PMC2646398
